Paper: PMC11413001
Source: Rummagene, which extracts columns of genes from supplementary tables. Genes are given as human symbols even where the study used another organism, and not in the table's order.

Column: 41598_2024_72255_MOESM1_ESM.pdf-0-Unnamed_4
Genes (8): CD200, CD28, CHN1, CPM, GNG4, IGFL2, NR3C1, TNFRSF18
